Source: Rummagene, which extracts columns of genes from supplementary tables. Genes are given as human symbols even where the study used another organism, and not in the table's order.

Genes (10): IL1A, CEACAM1, SDHA, GAPDH, MUC4, IL1B, MUC16, CXCL8, PTGS2, PTPRC
Column: Table_1.docx-0-Gene
Caption: Gene transcripts, primer sequences and further parameter used for real-time PCR are listed in **Supplementary Table 1**  Gene transcript, primer sequences and annealing temperature used for real-time PCR with subsequently resulting amplicon length  Click here for additional data file

Genes (6): CXCL8, PTPRC, PTGS2, MUC16, MUC4, CEACAM1
Column: fvets-08-649758.nxml--CE_cows_n_7; fvets-08-649758.nxml--SE_cows_n_4; fvets-08-649758.nxml--HC_cows_n_7
Caption: sites was high and revealed no differences between the groups CE, SE, and HC (**Table 4**)  Oneway ANOVA of the coefficient of variation (CV) for the normalized mRNA expression of selected transcripts in five pre-defined endometrial sites obtained from seven cows with clinical endometritis (CE), four with subclinical endometritis (SE), and seven healthy control cows (HC) on days 28 to 34 postpartumPTGS2PTPRCCEACAM1IL1AIL1BCXCL8MUC4MUC16

Genes (8): PTPRC, PTGS2, IL1B, CXCL8, CEACAM1, MUC4, MUC16, IL1A
Column: fvets-08-649758.nxml--Factor

Paper: PMC7973100
